Source: Rummagene, which extracts columns of genes from supplementary tables. Genes are given as human symbols even where the study used another organism, and not in the table's order.

Genes (15): AMACR BAP1 CA9 ERBB2 HGF KIT KRT7 MME MTOR PAX8 PBRM1 PTEN PTGS2 SETD2 TFE3
Column: fonc-08-00634.nxml--IHC_markers_ref_Low_expression
Caption: A total of 18 IHC markers were assessed in the **3**  Univariate and multivariate logistic regression analysis of IHC markers in predicting high ISUP gradeCA9CK7PAX-8P504SKi-67aCD10HER2PTENCOX-2VimentinBAP1CD117HGFSETD2TFE3HIF-1αMTORPBRM1

Paper: PMC6305456
